Paper: PMC5810523
Source: Rummagene, which extracts columns of genes from supplementary tables. Genes are given as human symbols even where the study used another organism, and not in the table's order.

Column: ott-11-751.nxml--Gene_name
Caption: High-throughput sequencing results of the patientKRASKMT2DTP53SETD2TET2MAP3K1RPTORIDH1
Genes (8): KMT2D KRAS SETD2 RPTOR IDH1 TET2 TP53 MAP3K1
